Paper: PMC6190642
Source: Rummagene, which extracts columns of genes from supplementary tables. Genes are given as human symbols even where the study used another organism, and not in the table's order.

Column: 40750_2018_101_MOESM2_ESM.xlsx-raw_results_summary-Table_S2_Subclinical_Results_Summary_Table
Caption: effects independent of these demographic variables. Age and sex results are reported in Tables **S2**  The t statistics for the PLINK models for each of the SNPs and social measures, indicating the p-level for significant genetic associations (for clarity of presentation, the significance levels for age and sex covariates are not shown), for the subclinical sample with a history of mental illness. (XLSX 41 kb)
Genes (7): OXTR DRD1 AVPR1A AR DRD2 ANKK1 OPRM1
